Paper: PMC13510195
Gene lists read by software from the paper's tables and supplementary files (Rummagene). Names were converted to human gene symbols, whatever the organism studied; row order is not kept.

Column: v1.xml-Table_1-Group
Genes (6): GPANK1, PRB3, C6orf47, MSH5, CLIC1, BAG6
